Paper: PMC10527533
Gene lists read by software from the paper's tables and supplementary files (Rummagene). Names were converted to human gene symbols, whatever the organism studied; row order is not kept.

Column: v319.xml-Table_I-Cytokine_Chemokine
Genes (5): IL17A, IL6, CCL5, IL17C, CALCA
